Paper: PMC8793231
Gene lists read by software from the paper's tables and supplementary files (Rummagene). Names were converted to human gene symbols, whatever the organism studied; row order is not kept.

Column: 12859_2022_4569_MOESM3_ESM.xlsx-TF-DNA-TF
Caption: for prediction of TF–TFBS interactions. However, their performances are limited due to insufficient data [**3**]  Additional file 3: Interaction list for TF–DNA. The raw data used in the TF–DNA is included in this file. Interactions were extracted from the Enrichr database using ChEA 2016
Genes (143): AHR, AR, ARNT, ATF3, AUTS2, BACH1, BCL6, BCOR, BRD4, CBX2, CDX2, CEBPB, CHD1, CIITA, CLOCK, CREB1, CTBP1, CTBP2, CTCF, CTNNB1, CUX1, DACH1, DCP1A, DLX4, DNAJC2, DROSHA, E2F1, E2F4, E2F7, EGR1, ELF1, ELF3, ELF5, ELK1, ELK3, EOMES, ERAL1, ERG, ESR1, ESR2, ETS1, ETV1, EWSR1, EZH2, FLI1, FOXA1, FOXA2, FOXH1, FOXM1, FOXO3, FOXP1, FOXP2, FOXP3, FUS, GATA1, GATA2, GATA3, GATA4, GATA6, GBX2, HIF1A, HNF4A, HOXB7, HOXC9, HTT, IGF1R, IKZF1, IRF1, IRF8, JUN, JUND, KDM2B, KDM5A, KDM6A, KLF4, KLF5, KLF6, MAF, MITF, MYB, MYC, MYCN, NANOG, NCOR1, NCOR2, NFE2L2, NFYA, NFYB, NOTCH1, NR1H3, NR3C1, PADI4, PBX1, PHF8, PIAS1, POLD3, POU3F2, POU5F1, PPARA, PPARD, PRDM14, RAC3, RBPJ, RELA, RUNX1, RUNX2, SALL1, SALL4, SMAD2, SMAD3, SMAD4, SMC4, SOX11, SOX2, SPI1, STAG1, STAT1, STAT3, STAT6, TAF15, TAF2, TAL1, TCF21, TCF3, TCF4, TDRD3, TFAP2A, TFAP2C, TFEB, TOP2B, TP53, TP63, TRIM28, TTF2, VDR, WDR5, WT1, XRN2, YY1, ZMYND8, ZNF217, ZNF263, ZNF652

Column: 12859_2022_Article_4569.nxml--mRNA
Caption: and the interactions were sorted based on their probability scores. Interestingly, 7 out of **1**  Novel miRNA target predictions with the highest probability scores by the DIDLZEB1EZH2TGFBR2RUNX2SIRT1FOXO1
Genes (6): EZH2, FOXO1, RUNX2, SIRT1, TGFBR2, ZEB1
